Source: Rummagene, which extracts columns of genes from supplementary tables. Genes are given as human symbols even where the study used another organism, and not in the table's order.

Genes (9): GPANK1 ANKRD11 SLC25A5 CD6 CLIC1 PRB3 CD4 WHR1 PPT2
Column: pone.0096218.s001.docx-0-Unnamed_0; pone.0096218.s004.docx-0-Unnamed_0; pone.0096218.s004.docx-1-Unnamed_0; pone.0096218.s004.docx-2-Unnamed_0; pone.0096218.s004.docx-3-Unnamed_0; and 4 more
Caption: relative surface area accessibilities of the residues from the two structures are listed in **File S1**  The predicted cleavage and that observed for the 3′ and 5′ tail samples is presented in table and histogram format.(DOCX)  Click here for additional data file

Paper: PMC3999192
